Paper: PMC6249083
Source: Rummagene, which extracts columns of genes from supplementary tables. Genes are given as human symbols even where the study used another organism, and not in the table's order.

Column: v1.xml-Table_1-GENE
Genes (16): GRIN2B, MRTFB, NBEA, ITGA4, PRICKLE2, PRICKLE1, SOX5, ROBO1, RBFOX1, ZBTB20, EGR2, LAMA1, HOMER1, ARID1B, NTNG1, EPHA6
